Paper: PMC8578551
Source: Rummagene, which extracts columns of genes from supplementary tables. Genes are given as human symbols even where the study used another organism, and not in the table's order.

Column: 41598_2021_Article_1513.nxml--Gene_symbol
Caption: volcano plot depicting the upregulated and downregulated genes is shown in Fig. 6a. Table **3**  Top five upregulated and downregulated genes due to the presence of BVs (NHMO vs. NMO)ANGPT2CD34LYVE1VWFPECAM1SMOC2ADGRD1CXCL14PTGDSPCSK5
Genes (10): ADGRD1 ANGPT2 CD34 CXCL14 LYVE1 PCSK5 PECAM1 PTGDS SMOC2 VWF
